Gene lists read by software from the paper's tables and supplementary files (Rummagene). Names were converted to human gene symbols, whatever the organism studied; row order is not kept.

Genes (34): KCNH2, KCNQ4, RASGRF2, SLC4A3, KCNJ2, SGIP1, LAPTM4B, LITAF, ZFPM2, SLC27A6, PKP2, NOS1AP, KLF12, TMEM258, CAV1, NDRG4, TMEM44, TTN, NCOA2, TCEA3, KCNE1, ARID2, DPT, NKX2-5, WNT8A, RNF207, POPDC1, KCNQ1, ATP2A1, SLC4A4, ATP2A2, SLC35F1, YPEL2, PRKCA
Column: supplemental_tables_final_ddab197.xlsx-ST7_sex-Supplemental_Table_7_Sex-stratified_analyses_for_resting_QT_interval
Caption: into a discovery (N ~ 30 000) and replication (N ~ 22 000) cohort (**Supplementary Material, Table S1**)  Click here for additional data file

Genes (12): KCNQ4, ZFPM2, KCNE1, ARID2, RNF207, TUFM, YPEL2, SLC27A6, SLC4A3, CCDC141, PREP, POPDC3
Column: supplemental_tables_final_ddab197.xlsx-ST10_VEP-Unnamed_12; supplemental_tables_final_ddab197.xlsx-ST10_VEP-Unnamed_13; supplemental_tables_final_ddab197.xlsx-ST10_VEP-Unnamed_31
Caption: into a discovery (N ~ 30 000) and replication (N ~ 22 000) cohort (**Supplementary Material, Table S1**)  Click here for additional data file

Genes (12): TCEA3, TMEM258, LITAF, NDRG4, ATP2A1, TMEM44, NKX2-5, RFFL, PRKCA, SGIP1, YPEL2, NOS1AP
Column: supplemental_tables_final_ddab197.xlsx-ST11_eQTL-Supplemental_Table_11_Expression_quantitative_trait_locus_eQTL_results_of_genome_wide_significant_loci_for_resting_QT_interval
Caption: into a discovery (N ~ 30 000) and replication (N ~ 22 000) cohort (**Supplementary Material, Table S1**)  Click here for additional data file

Genes (13): SGIP1, YPEL2, FADS1, TCEA3, RFFL, ATP13A3, PRKCA, LITAF, C1orf226, NOS1AP, NDRG4, FADS3, NKX2-5
Column: supplemental_tables_final_ddab197.xlsx-ST11_eQTL-Unnamed_11
Caption: into a discovery (N ~ 30 000) and replication (N ~ 22 000) cohort (**Supplementary Material, Table S1**)  Click here for additional data file

Genes (26): CAV1, TMEM258, NCOA2, YPEL2, PRKCA, ATP2A2, ZFPM2, KCNQ1, LAPTM4B, SLC27A6, PREP, SLC4A4, ATP2A1, SGIP1, TCEA3, NOS1AP, NME5, WNT8A, TMEM44, DPT, TTN, KCNQ4, RFFL, SLC8A1, ARID2, NKX2-5
Column: supplemental_tables_final_ddab197.xlsx-ST12HiC-Supplemental_Table_12_Long-range_interactors_in_heart_adrenal_and_brain_tissues_and_neural_progenitor_cells
Caption: into a discovery (N ~ 30 000) and replication (N ~ 22 000) cohort (**Supplementary Material, Table S1**)  Click here for additional data file

Genes (5): ATP13A3, BACH1, SGIP1, XCL1, NCOA2
Column: supplemental_tables_final_ddab197.xlsx-ST12HiC-Unnamed_11
Caption: into a discovery (N ~ 30 000) and replication (N ~ 22 000) cohort (**Supplementary Material, Table S1**)  Click here for additional data file

Genes (10): NUFIP2, ZFPM2, KCNQ4, PREP, YPEL2, NKX2-5, ATP2A1, ARID2, TMEM44, SLC27A6
Column: supplemental_tables_final_ddab197.xlsx-ST13_CandidateGenes_novel_loci-Supplemental_Table_13_Candidate_genes_highlighted_from_bioinformatics_and_literature_review_of_novel_loci
Caption: into a discovery (N ~ 30 000) and replication (N ~ 22 000) cohort (**Supplementary Material, Table S1**)  Click here for additional data file

Genes (15): PREP, YPEL2, ZFPM2, POPDC1, BACH1, ARID2, NUFIP2, ATP2A1, NKX2-5, PKP2, ATP13A3, KCNQ4, POPDC3, RASGRF2, SLC27A6
Column: supplemental_tables_final_ddab197.xlsx-ST13_CandidateGenes_novel_loci-Unnamed_10
Caption: into a discovery (N ~ 30 000) and replication (N ~ 22 000) cohort (**Supplementary Material, Table S1**)  Click here for additional data file

Genes (28): NOS1AP, RFFL, RNF207, TMEM258, SLC8A1, KLF12, LAPTM4B, CCDC141, LITAF, NME7, TTN, KCNQ1, ATP2A2, SGIP1, SLC4A4, SLC4A3, NCOA2, SLC35F1, KCNH2, PRKCA, KCNJ2, DPT, KCNE1, WNT8A, CAV1, TCEA3, SCN5A, NDRG4
Column: supplemental_tables_final_ddab197.xlsx-ST14_CandidateGenes_knownLoci-Supplemental_Table_14_Bioinformatics_summary_of_previously_reported_loci
Caption: into a discovery (N ~ 30 000) and replication (N ~ 22 000) cohort (**Supplementary Material, Table S1**)  Click here for additional data file

Genes (5): RFFL, LITAF, TCEA3, PRKCA, SGIP1
Column: supplemental_tables_final_ddab197.xlsx-ST14_CandidateGenes_knownLoci-Unnamed_7
Caption: into a discovery (N ~ 30 000) and replication (N ~ 22 000) cohort (**Supplementary Material, Table S1**)  Click here for additional data file

Genes (6): PLN, KCNQ1, CCDC141, RNF207, SLC8A1, TTN
Column: supplemental_tables_final_ddab197.xlsx-ST14_CandidateGenes_knownLoci-Unnamed_10
Caption: into a discovery (N ~ 30 000) and replication (N ~ 22 000) cohort (**Supplementary Material, Table S1**)  Click here for additional data file

Genes (32): NME7, RFFL, FADS2, TCEA3, ATP2A2, NCOA2, KCNJ2, KCNQ1, KLF12, KCNE1, LITAF, SLC4A4, DPT, RNF207, SLC8A1, PLN, NOS1AP, FADS1, SLC4A3, SCN5A, TTN, SGIP1, NDRG4, CAV1, CAV2, ATP1B1, SLC35F1, PRKCA, CCDC141, KCNH2, MYOT, LAPTM4B
Column: supplemental_tables_final_ddab197.xlsx-ST14_CandidateGenes_knownLoci-Unnamed_11
Caption: into a discovery (N ~ 30 000) and replication (N ~ 22 000) cohort (**Supplementary Material, Table S1**)  Click here for additional data file

Genes (32): TMEM44, KCNE1, SLC27A6, KCNJ2, PREP, ATP2A1, ARID2, DPT, TCEA3, LITAF, KLF12, PRKCA, ZFPM2, NCOA2, KCNH2, TTN, NUFIP2, RNF207, NDRG4, SLC35F1, LAPTM4B, NKX2-5, ATP2A2, NOS1AP, CAV1, TMEM258, KCNQ1, SGIP1, SLC4A3, YPEL2, SLC4A4, KCNQ4
Column: supplemental_tables_final_ddab197.xlsx-ST16_GWAS-PW-Supplemental_Table_16_Pairwise_analysis_of_GWAS_between_resting_QT_interval_and_ECG_and_cardiac_imaging_traits
Caption: into a discovery (N ~ 30 000) and replication (N ~ 22 000) cohort (**Supplementary Material, Table S1**)  Click here for additional data file

Genes (24): ATP2A2, CAV1, TMEM258, DPT, PRKCA, SLC35F1, SGIP1, KCNQ1, KCNH2, RNF207, LAPTM4B, NCOA2, ARID2, PREP, TCEA3, SLC4A3, LITAF, KCNJ2, KLF12, NOS1AP, TTN, KCNE1, SLC4A4, NDRG4
Column: ddab197.nxml--Unnamed_0
Caption: formally replicated (P ≤ 0.05/14 = 0.0036) and all had concordant directions of effect (**Table 1**)  Loci associated with resting QT intervalLocusNovelKCNQ4TMEM44 aRASGRF2 bSLC27A6 aNKX2–5 aPREPa,cZFPM2PKP2 dARID2ATP2A1 aNUFIP2YPEL2 aLINC00189aPreviously reportedRNF207TCEA3SGIP1NOS1APDPTcLOC101929667TTNcSLC4A3SCN5A-SCN10ASLC4A4RNU6-1148PSLC35F1CAV1KCNH2NCOA2LAPTM4BKCNQ1TMEM258ATP2A2KLF12LITAFMIR193BHGNDRG4RAD51L3-RFFLPRKCAKCNJ2KCNE1

Paper: PMC8643508
